Gene lists read by software from the paper's tables and supplementary files (Rummagene). Names were converted to human gene symbols, whatever the organism studied; row order is not kept.

Genes (230): ACOT1, ADA, AK4, AKAP12, ALDOA, ALG12, AMPH, ANXA3, ANXA4, APOE, ARFGAP1, ASAH1, ATP13A1, ATP5F1C, ATP6AP1, ATP6V0A2, ATP6V0D1, BCAT1, BRD9, BSG, C1QTNF5, C1R, CANX, CAPRIN1, CBFB, CD82, CD9, CDIPT, CDV3, CEP44, CISD2, CLCN7, CLGN, COMT, COQ6, CPPED1, CPXM2, CRABP1, CRYM, CSRP2, CTAGE15, CTTNBP2NL, CYBC1, CYP20A1, CYP27A1, DBN1, DHRS13, DHRS7B, DPAGT1, DPYSL3, DR1, DSP, EFEMP1, EGFR, EIF2AK2, EIF4B, EML4, ENO3, ENPP2, EPS8L2, ERMP1, ERO1A, EXOSC5, FAHD1, FAHD2A, FAM162A, FDFT1, FDX1, FEN1, FHIT, FKBP3, FRZB, FUCA1, FUCA2, GAP43, GCA, GLUL, GM2A, GPNMB, GPR143, GPX1, GSTP1, GSTT2, GYS1, HIBADH, HM13, HMGB1, HOMER3, HSD17B12, HSP90B1, IGBP1, INPP1, ITGB4, ITPA, ITPR1, JPT1, KDSR, KRT2, KRT34, LAMTOR3, LAMTOR4, LGALS3BP, LIMA1, LXN, LZIC, MAP1B, MAP4, MAPRE2, MBOAT7, MFGE8, MGST1, MID1, MLYCD, MOSPD2, MRPL51, MRPS10, MT-ATP8, MTOR, MVD, NASP, NAT14, NCALD, NDUFA10, NDUFA11, NDUFA13, NDUFA3, NDUFA6, NDUFA8, NDUFA9, NDUFB10, NDUFB3, NDUFB5, NDUFC2, NDUFS1, NDUFS3, NDUFS8, NDUFV1, NDUFV2, NEDD4L, NEK7, NES, NRBP2, NT5DC3, NUCKS1, NUDT14, OGDH, PALM2AKAP2, PDAP1, PDK3, PEA15, PEX19, PFDN1, PFKL, PHF5A, PHLDB1, PLCB4, PLCD1, PLEKHA2, PMEL, PNP, PPM1F, PRKCD, PRODH, PRSS33, PTGDS, PTK7, PTMS, PTPMT1, RAB32, RABEP2, RALGAPB, RANBP1, RBBP5, RBCK1, RDH11, RDH13, REEP5, RER1, RETSAT, RHOF, ROR2, RPS14, RPS28, SCARB1, SCO1, SCRN2, SDF2L1, SDHC, SERPINB9, SERPINF1, SETD3, SFRP1, SH3GL1, SH3PXD2B, SLC16A1, SLC16A3, SLC25A1, SLC25A10, SLC25A11, SLC25A13, SLC2A1, SLC5A6, SORBS2, SPATA20, SPRYD4, ST3GAL4, STAT1, STMN2, SUB1, SVIL, TCIRG1, TECR, THUMPD3, TIMP3, TMEM176B, TMEM205, TMEM230, TRIO, TSPAN10, TSPAN6, TSPO, TTC19, TXN, TXNDC9, UBE2H, VDAC3, VPS8, VSNL1, WDR35, ZC3H14
Column: 41467_2022_31707_MOESM7_ESM.xlsx-Fig_3a-Gene_Symbol

Genes (251): ABR, ACAP1, ADA2, AGT, ALYREF, ANK3, ANKRD10, ARHGAP18, ARL17A, ARL17B, ARRB2, ARSG, ASIC4, AURKB, BKGD, BLMH, BTBD17, C2, CALD1, CASKIN2, CBX8, CCDC122, CCDC32, CCDC57, CCZ1, CCZ1B, CD151, CD160, CDR2L, CDX1, CENPM, CHRNE, CHSY1, CHURC1, CIMAP1B, CLU, COIL, COX11, CPS1, CRYZ, CTSF, CUEDC1, CYB5R2, D2HGDH, DCHS1, DCXR, DDTL, DDX11, DHFR, DKK3, DNAJC15, DOCK1, DPF2, DPYSL4, EFCAB13, EFHB, EFNB2, EIF5A, ELAC2, ELP5, EMC6, ENOSF1, ERAP2, EXOC4, EXOC7, EXOSC10, EYA3, FAM184B, FAM221A, FGF11, FRA10AC1, GABRD, GGCT, GGT5, GLIPR1L2, GNMT, GPR63, GPRC5C, GRB2, GSDMD, GSTM3, HID1, HLA-B, HLA-C, HLA-DQB1, HLA-F, HLF, HMCN1, HOXB3, HS3ST3B1, HSD17B12, HUS1B, IFIT5, IFT20, IGF2BP1, ILK, ITGB3BP, JPT1, KAT7, KCNJ12, KIFC1, KYAT3, LCN12, LEPROT, LIAT1, LLGL1, LLGL2, LNPK, LOC124902694, LRRC27, LRRC37A, LRRC45, MAP4K4, MARCHF2, MCUR1, MGMT, MGRN1, MGST3, MIER3, MMS19, MTG2, MTURN, MYO18A, NAAA, NAPRT, NBPF3, NCBP3, NDUFS8, NHERF1, NKAIN2, NLRP1, NME1, NMRK1, NOA1, NPIPB2, NPTX1, NQO2, NRM, NT5C3B, NUFIP2, OSGEP, PAFAH1B1, PARS2, PCDH18, PEX6, PFN1, PGS1, PIGV, PILRB, PITPNA, PNRC2, POLR1D, POLR2A, POMZP3, PPM1K, PPP2R5B, PRPF18, PRPH2, PRR7, PTPRCAP, PUS3, PYROXD2, QRICH2, R3HCC1L, RADIL, RAP2A, RARA, RDH14, RGS14, RILP, RIPK4, RIPOR2, RNASEL, RPAIN, RPH3AL, RPL12, RPL17-C18orf32, RPS26, RUNX3, SDHAF2, SDK2, SELENOO, SENP3, SETD9, SFMBT2, SHBG, SIRAL2, SKIC2, SLC1A6, SLC25A1, SLC25A51, SLC2A4, SLC38A10, SLFN5, SMTNL2, SNRPD3, SOCS3, SPATA20, SPP1, SPSB2, SRR, SRSF10, SRSF2, SSC4D, STOX1, SULT4A1, SURF1, SWAP70, TAP1, TAX1BP3, THOC3, TIMM10, TIMM22, TIMP2, TLCD3A, TMEM191C, TMEM94, TNRC6C, TRAPPC1, TRAPPC4, TRMT13, TTC12, TTC7A, TTLL6, TVP23C, TXN2, TYW3, UBALD2, UBE2G1, UPK3B, UPK3BL1, UTP6, VMO1, VPS53, WASHC2A, WDR18, WEE1, WFIKKN2, WIPI1, XPNPEP3, XRCC1, XRRA1, XYLT2, ZFAND2A, ZNF215, ZNF391, ZNF786, ZNF880, ZNG1B, ZP3, ZSWIM7
Column: 41467_2022_31707_MOESM5_ESM.xlsx-Lead_cis-eQTLs_per_Subpopulatio-EnsemblGeneID; 41467_2022_31707_MOESM5_ESM.xlsx-Interaction_Term_Summaries-EnsemblGeneID
Caption: FDR < 0.05 and a homozygous alternate allele in at least five individuals (Table **3**)  Supplementary Data 3

Genes (254): ABR, ACAP1, ADA2, AGT, ALYREF, ANK3, ANKRD10, ARHGAP18, ARL17A, ARL17B, ARRB2, ARSG, ASIC4, AURKB, BKGD, BLMH, BTBD17, C2, CALD1, CASKIN2, CBX8, CCDC122, CCDC163, CCDC32, CCDC57, CCZ1, CCZ1B, CD151, CD160, CDR2L, CDX1, CENPM, CHRNE, CHSY1, CHURC1, CIMAP1B, CLU, COIL, COX11, CPS1, CRYZ, CTSF, CUEDC1, CYB5R2, D2HGDH, DCHS1, DCXR, DDTL, DDX11, DHFR, DKK3, DNAJC15, DOCK1, DPF2, DPYSL4, DUSP14, EFCAB13, EFHB, EFNB2, EIF5A, ELAC2, ELP5, EMC6, ENOSF1, EPOP, ERAP2, EXOC4, EXOC7, EXOSC10, EYA3, FAM184B, FAM221A, FGF11, FRA10AC1, GABRD, GGCT, GGT5, GLIPR1L2, GNMT, GPR63, GPRC5C, GRB2, GSDMD, GSTM3, GSTT1, H4C2, HID1, HLA-B, HLA-C, HLA-DQB1, HLA-F, HLF, HMCN1, HOXB3, HS3ST3B1, HSD17B12, HUS1B, IFIT5, IFT20, IGF2BP1, ILK, ITGB3BP, JPT1, KAT7, KCNJ12, KIFC1, KYAT3, LCN12, LEPROT, LIAT1, LLGL1, LLGL2, LNPK, LRRC27, LRRC37A, LRRC45, MAP4K4, MCUR1, MGMT, MGRN1, MGST3, MIER3, MMS19, MTG2, MTURN, MYO18A, NAAA, NAPRT, NBPF3, NCBP3, NDUFS8, NHERF1, NKAIN2, NLRP1, NME1, NMRK1, NOA1, NPTX1, NQO2, NRM, NT5C3B, NUFIP2, OSGEP, PAFAH1B1, PARS2, PCDH18, PEX6, PFN1, PGBDF, PGS1, PIGV, PILRB, PITPNA, PNRC2, POLR1D, POLR2A, POMZP3, PPM1K, PPP2R5B, PRPF18, PRPH2, PRR7, PTPRCAP, PUS3, PYROXD2, QRICH2, R3HCC1L, RADIL, RAP2A, RARA, RCC1L, RDH14, RGS14, RILP, RIPK4, RIPOR2, RNASEL, RPAIN, RPH3AL, RPL12, RPL17-C18orf32, RPS26, RUNX3, SDHAF2, SDK2, SELENOO, SENP3, SETD9, SFMBT2, SHBG, SIRAL2, SKIC2, SLC1A6, SLC25A1, SLC25A51, SLC2A4, SLC38A10, SLFN5, SMTNL2, SNRPD3, SOCS3, SPATA20, SPP1, SPSB2, SRR, SRSF10, SRSF2, SSC4D, STOX1, SULT4A1, SURF1, SWAP70, TAP1, TAX1BP3, THOC3, TIMM10, TIMM22, TIMP2, TLCD3A, TMEM191C, TMEM94, TNRC6C, TRAPPC1, TRAPPC4, TRMT13, TTC12, TTC7A, TTLL6, TVP23C, TXN2, TYW3, UBALD2, UBE2G1, UPK3B, UPK3BL1, UTP6, VMO1, VPS53, WDR18, WEE1, WFIKKN2, WIPI1, XPNPEP3, XRCC1, XRRA1, XYLT2, ZFAND2A, ZNF215, ZNF391, ZNF786, ZNF880, ZNG1B, ZP3, ZSWIM7
Column: 41467_2022_31707_MOESM5_ESM.xlsx-Lead_cis-eQTLs_per_Subpopulatio-GeneName; 41467_2022_31707_MOESM5_ESM.xlsx-Interaction_Term_Summaries-GeneName
Caption: FDR < 0.05 and a homozygous alternate allele in at least five individuals (Table **3**)  Supplementary Data 3

Genes (16): CRYZ, DVL2, ERAP2, FIS1, GDPD5, NMT1, PLCD3, POLDIP2, PYROXD2, RNASEL, SAT2, SPATA20, STARD3, TIMELESS, VPS18, ZZEF1
Column: 41467_2022_31707_MOESM5_ESM.xlsx-molQTL_IntegratedResults-gene_pQTL; 41467_2022_31707_MOESM5_ESM.xlsx-molQTL_IntegratedResults-gene_name_pQTL
Caption: FDR < 0.05 and a homozygous alternate allele in at least five individuals (Table **3**)  Supplementary Data 3

Genes (13): ACAP1, CCDC32, CRYZ, ERAP2, IFT20, PYROXD2, RARA, RNASEL, RPS26, SPATA20, TAX1BP3, TYW3, XRRA1
Column: 41467_2022_31707_MOESM5_ESM.xlsx-molQTL_IntegratedResults-gene_eQTL; 41467_2022_31707_MOESM5_ESM.xlsx-molQTL_IntegratedResults-gene_name_eQTL
Caption: FDR < 0.05 and a homozygous alternate allele in at least five individuals (Table **3**)  Supplementary Data 3

Genes (112): ABI3BP, ACADSB, ACER1, ACTG1, ADAM10, AP4M1, ARMS2, ASPM, ATE1, B3GNT8, BAIAP2L2, BTBD16, BUB3, C10orf88, C1orf53, CASP6, CBLC, CFH, CFHR1, CFHR3, CFHR4, CFHR5, CLINT1, CNPY4, COPS6, CPSF4, CRB1, CRB3, CSNK1D, CUZD1, CYP3A5, DCBLD2, DENND1B, DMPK, DMWD, EIF2S1, EPO, ERP44, EXD2, FAM24B, FAM81A, FBXO7, FGFR2, FOSB, FSCN2, GAR1, GPC2, GPR108, GRK7, HMX2, HMX3, HTRA1, IDH2, IKZF5, JOSD1, KCNT2, L3MBTL4, LANCL2, LARGE1, LHX9, LRIT3, MAFG, MCUB, MOSPD3, MRPL12, NEK7, NIPSNAP3B, NKPD1, NOTUM, NSMCE4A, PARP12, PIGH, PILRB, PLA2G12A, PLEKHA1, PMEL, PPAT, PRR22, PSTK, PVR, RDH11, RNF111, RSKR, RTCB, SECTM1, SIX5, SLC35B2, SLC39A9, SLC5A4, SNUPN, SPACDR, STAG3, SULT2A1, SYMPK, SYN3, TACC2, TAL2, THOC1, TIMP3, TMEM225B, TNFSF9, TOMM70, TSEN34, VASP, ZBTB41, ZNF155, ZNF226, ZNF230, ZNF3, ZNF394, ZNF45, ZNF483
Column: 41467_2022_31707_MOESM5_ESM.xlsx-TWAS_-_Significant_Genes-gene
Caption: FDR < 0.05 and a homozygous alternate allele in at least five individuals (Table **3**)  Supplementary Data 3

Genes (1472): ABCA2, ABCC1, ABCC5, ABCF1, ABCF2, ABHD14A, ABHD2, ABI1, ABLIM1, ABRACL, ACAT2, ACBD5, ACBD6, ACLY, ACO2, ACTA2, ACTG1, ACTG2, ACTN1, ACYP1, ADAMTSL3, ADAR, ADD1, ADGRL2, AFAP1, AFF1, AFF4, AFMID, AGPAT5, AGRN, AHCYL1, AHNAK, AHR, AIF1L, AIP, AK3, AKAP12, AKT2, ALDH1A1, ALDH9A1, ALDOA, ALDOC, AMD1, AMFR, AMOT, AMOTL1, ANAPC5, ANGPTL2, ANKH, ANKIB1, ANKRD11, ANKRD17, ANKRD36C, ANKRD37, ANO10, ANP32A, ANTKMT, ANTXR1, ANXA1, ANXA11, ANXA2, ANXA5, ANXA7, AP2M1, AP2S1, AP3S1, APC, APCDD1, APLP2, APOC1, APOE, AQP1, ARF1, ARF6, ARHGAP18, ARHGAP21, ARHGAP29, ARHGAP35, ARID5B, ARL6IP4, ARMC9, ARMCX2, ARPC2, ARPC3, ARPC5, ARPP19, ASAP1, ASH1L, ASMTL, ASPH, ASPN, ASRGL1, ASS1, ASXL1, ATF4, ATL3, ATN1, ATP1A1, ATP1A3, ATP5F1A, ATP5F1B, ATP5F1E, ATP5ME, ATP5MG, ATP5MJ, ATP6V1A, ATP6V1B2, ATP6V1E1, ATP6V1G1, ATP8A1, ATRX, BAG1, BAG2, BAG3, BAMBI, BAZ1B, BBLN, BCAM, BCAP29, BCAP31, BCL2L1, BCLAF1, BCR, BDH2, BDP1, BEX2, BEX4, BGN, BIRC6, BLOC1S1, BLVRB, BMERB1, BMP2, BMP7, BMS1, BNIP3, BOD1, BPTF, BRD8, BSG, BTF3, BTG1, BZW1, C1R, C1S, C1orf54, C5orf15, C6orf120, CACHD1, CADM1, CADM4, CALD1, CALM1, CALM2, CALM3, CALR, CALU, CAMSAP2, CAP1, CAP2, CAPG, CAPRIN1, CARHSP1, CARM1, CARNS1, CARS1, CAT, CAV1, CAVIN1, CBX3, CCDC12, CCDC28B, CCDC50, CCDC80, CCDC92, CCN2, CCND3, CCNL1, CCT2, CD109, CD164, CD320, CD44, CD99, CDC27, CDC37, CDC42BPA, CDC42BPB, CDH11, CDK5RAP2, CDKN2A, CDV3, CEBPG, CEBPZOS, CEP350, CFAP410, CFAP97, CFD, CFL1, CGNL1, CHCHD1, CHCHD2, CHCHD6, CHD2, CHD3, CHEK1, CHMP2A, CHMP4B, CHRAC1, CHST2, CIBAR1, CIRBP, CKAP4, CKAP5, CKB, CLCN3, CLDN1, CLDN19, CLDND1, CLIC1, CLIC4, CLINT1, CLIP1, CLPTM1, CLTRN, CLU, CMC1, CNDP2, CNGB3, CNKSR3, CNMD, CNN1, CNN2, CNN3, COA5, COL12A1, COL14A1, COL16A1, COL21A1, COL4A1, COL4A2, COL5A2, COL6A1, COL6A2, COL6A3, COL8A1, COL8A2, COL9A2, COL9A3, COLEC12, COLGALT2, COMMD2, COMMD3, COMT, COPA, COPB1, COPG1, COPRS, COPS2, CORO1C, CORO2B, COX20, COX4I1, COX5B, COX6A1, COX6B1, COX6C, COX7B, COX7C, COX8A, COXFA4, CPAMD8, CPE, CPSF6, CPXM2, CRABP1, CREBRF, CREG1, CRELD1, CRIM1, CRISPLD1, CRISPLD2, CRMP1, CRYBG3, CRYL1, CSDE1, CSE1L, CSNK1D, CSNK1E, CSNK1G2, CSPG5, CSRP1, CTCF, CTNNA1, CTNNAL1, CTNNBIP1, CTSD, CTSF, CTSH, CTSK, CTSV, CUBN, CUL3, CUL4A, CUTA, CUX1, CWC22, CXCL12, CYB5A, CYB5R1, CYB5R3, CZIB, DAB2, DACT1, DACT3, DAD1, DAPK3, DBN1, DCLK1, DCN, DCT, DDR2, DDRGK1, DDT, DDX1, DDX21, DDX23, DDX52, DDX6, DENR, DGCR6, DHRS13, DHX30, DHX38, DIPK1B, DNAJA1, DNAJB1, DNAJB2, DNAJB6, DNAJC1, DNAJC15, DNAJC3, DNASE2, DNMT1, DNTTIP2, DPP7, DPYSL2, DPYSL3, DSEL, DSP, DST, DTNA, DTWD1, DUSP1, DUT, DYNC1H1, DYNLL1, DYNLRB1, DYRK4, EAPP, ECE1, EDF1, EDIL3, EEA1, EEF1B2, EEF2, EFEMP1, EFNB1, EGFL6, EGLN3, EHBP1, EHD4, EIF1, EIF1AX, EIF2B3, EIF3A, EIF3B, EIF3D, EIF3E, EIF3F, EIF3H, EIF3K, EIF3L, EIF4A2, EIF4G1, EIF4G2, EIF4G3, EIF4H, EIF5, ELOB, EMC10, EMC9, EMID1, EMP2, ENAH, ENO1, ENPP2, EP300, EPAS1, EPB41L2, EPB41L3, EPRS1, EPS15, EPS8, EPS8L2, EPSTI1, ERBIN, ERCC1, ERG28, ESYT2, ETF1, ETFB, EVA1B, EVI5, EVL, EWSR1, EXTL2, F2R, FADS1, FADS3, FAHD2A, FAM107A, FAM107B, FAM114A1, FAM133B, FAM161A, FAM50A, FAP, FAT1, FAU, FBLN1, FBLN2, FBN1, FBXL5, FCGRT, FDPS, FEN1, FEZ1, FGFR1, FGFR2, FHL1, FHL2, FIS1, FKBP1B, FKBP2, FLNA, FLNB, FLNC, FLYWCH1, FNBP1, FNDC3B, FOLR1, FOS, FOXC1, FOXO3, FOXP1, FRMD4B, FRZB, FSTL1, FTSJ1, FUCA2, FXR1, FYN, FYTTD1, G6PD, GADD45GIP1, GALNT1, GALNT14, GANAB, GAP43, GAPDH, GAPVD1, GAS1, GATAD2A, GCHFR, GDI2, GET3, GFPT1, GIPC1, GLRX, GLT8D2, GLTP, GLUL, GMDS, GNAI2, GNAI3, GNAS, GNB2, GNG11, GNGT1, GNL2, GNPNAT1, GNS, GOLGA4, GOLGB1, GOLIM4, GOLM2, GOLT1B, GOSR1, GOT2, GPBP1, GPC4, GPI, GPN1, GPNMB, GPR108, GPX3, GPX4, GPX8, GRB2, GRINA, GRN, GSTK1, GSTO1, GSTP1, GSX2, GTF2F1, GTF2F2, GTF2I, GYG1, GYPC, H1-2, H1-3, H4C3, HACD3, HADHB, HAGHL, HAUS2, HCFC1R1, HDAC2, HDLBP, HEBP1, HK2, HLA-A, HLA-B, HLA-C, HMGB2, HMGCS1, HMGN1, HMGN2, HMGN3, HNMT, HNRNPA1, HNRNPA3, HNRNPC, HNRNPD, HNRNPF, HNRNPK, HNRNPL, HNRNPM, HNRNPR, HNRNPU, HOMER2, HOMER3, HOOK3, HOXB2, HP1BP3, HPS4, HS6ST1, HSBP1, HSDL2, HSP90B1, HSPA1A, HSPA4, HSPA9, HSPB1, HSPB8, HSPG2, HTATSF1, HTRA1, HUWE1, HYOU1, IARS1, ICE1, ID1, ID3, IER5L, IFI16, IFI27L1, IFI27L2, IFI6, IFITM2, IFNAR1, IGBP1, IGF2, IGF2BP3, IGF2R, IGFBP3, IGFBP6, IGFBP7, IK, IL6ST, ILF3, IMPDH2, INSIG1, INSR, IPO5, IPO7, IPO9, IQGAP1, IRF1, ITGA3, ITGA6, ITGAE, ITGAV, ITGB1, ITGB4, ITGB5, ITIH5, ITM2B, ITSN1, IWS1, JAG1, JAK1, JCAD, JMJD1C, JMJD8, JTB, JUN, JUNB, JUP, KCNG1, KCTD10, KGD4, KHSRP, KIAA0232, KIF1A, KIF5B, KIFAP3, KLF10, KLF3, KLF5, KLF6, KLHL24, KMT5B, KRAS, KREMEN1, KRT18, KRT7, LAMA4, LAMB2, LAMC1, LAMP1, LAMP2, LAPTM4A, LASP1, LBR, LCN12, LGALS1, LGALS3BP, LGMN, LHFPL6, LHX2, LIMA1, LIMD1, LIMK2, LIMS1, LMAN1, LMAN2, LMNA, LMO7, LPP, LRATD1, LRIG3, LRP1, LRP2, LRP8, LRPAP1, LRPPRC, LRRC75A, LRRCC1, LRRFIP1, LRRN1, LSM14A, LSR, LTA4H, LTBP1, LTBP4, LUM, LUZP1, LYRM4, MACF1, MACO1, MAGED2, MAGEF1, MAN1A1, MAN1A2, MAP1A, MAP1B, MAP3K1, MAP3K13, MAP4, MAP4K4, MAP7, MAP7D3, MAP9, MAPK1, MAPKAPK3, MATN2, MATR3, MBD2, MBP, MBTPS1, MCC, MCFD2, MCM6, MCRIP2, MDFI, ME1, MED13L, MED8, MEST, MET, METAP2, METRN, METRNL, METTL23, METTL9, MFGE8, MGLL, MGST1, MICAL2, MITF, MLLT11, MMP2, MORC3, MORF4L1, MORF4L2, MPC1, MPHOSPH10, MPRIP, MPZL1, MRAS, MRC2, MRE11, MRFAP1, MRGBP, MRPL14, MRPL17, MRPL27, MRPL28, MRPL44, MRPL51, MRPL54, MRPS15, MRPS21, MRPS35, MSANTD3, MSANTD4, MSH6, MSMO1, MSN, MSRA, MSRB2, MTCH1, MTDH, MTHFD1L, MUS81, MXRA5, MYCBP2, MYL12A, MYL12B, MYL5, MYL9, MYO1B, MYO1C, MYO5C, MYO9B, MYOF, MYRIP, N4BP2L1, N4BP2L2, NAA50, NAB1, NACA, NANOS1, NAP1L1, NAP1L4, NBEA, NBPF1, NCAM2, NCBP1, NCBP3, NCKAP1, NDEL1, NDRG2, NDUFA10, NDUFA5, NDUFB2, NDUFB4, NDUFS5, NDUFS7, NDUFV1, NECAP2, NELL2, NES, NET1, NF1, NFE2L3, NFIA, NFIC, NFKB1, NHERF2, NIBAN1, NIBAN2, NID1, NIFK, NIPBL, NKAIN4, NME4, NNMT, NOL10, NOL11, NOLC1, NONO, NOP10, NOP53, NPC2, NPFFR1, NPR3, NR1H2, NRP2, NSFL1C, NTMT1, NTRK2, NUAK1, NUCB2, NUCKS1, NUCLEOLIN, NUDCD2, NUMB, NUP153, NUP93, NUPR1, NUTF2, OAT, OAZ1, OBSCN, OCIAD1, OLFM2, OLFML2B, OLFML3, OPA1, OS9, OSBPL1A, OSBPL8, OST4, OTX2, OXA1L, P4HB, PA2G4, PABPC1, PABPN1, PACSIN3, PAG1, PAK1IP1, PAK3, PALMD, PAM, PAPOLA, PARM1, PARP1, PARP9, PARVA, PAWR, PBX2, PCBP4, PCK2, PCLAF, PCM1, PCNP, PCOLCE2, PCP4, PDCD4, PDCD5, PDGFRB, PDIA3, PDIA4, PDIA6, PDLIM3, PDLIM5, PDLIM7, PDPN, PDXDC1, PDXK, PEAK1, PEBP1, PELO, PFDN5, PFKL, PFKM, PGD, PHAX, PHC2, PHF20, PHF20L1, PHGDH, PHLDA1, PHLDB1, PHYHIPL, PICALM, PIEZO2, PIK3R1, PIK3R3, PIN1, PITPNA, PJA2, PKDCC, PLAAT3, PLAGL1, PLCB4, PLCE1, PLD3, PLEC, PLEKHB1, PLIN2, PLIN3, PLK2, PLOD1, PLPBP, PLPP3, PLPP4, PLPP5, PLS3, PLTP, PLXDC2, PLXNB2, PLXND1, PMEL, PMP22, PNISR, PNMA1, PNPLA8, PNRC1, POFUT2, POGLUT3, POLR2A, POLR2F, PPA2, PPFIBP1, PPIB, PPID, PPP1R12A, PPP1R15B, PPP1R9A, PPP2R1A, PPP2R5A, PQBP1, PRC1, PRDM16, PRDM2, PRDX1, PRDX3, PRELP, PREPL, PRKCB, PRKDC, PRNP, PRP4K, PRPF3, PRPF8, PRRC2A, PRRC2B, PRRC2C, PRRX2, PRSS23, PRSS33, PRXL2A, PSAP, PSMA3, PSMA4, PSMA7, PSMB7, PSMB8, PSMD1, PSMD12, PSMD6, PSME1, PTBP1, PTBP2, PTEN, PTGES2, PTGFRN, PTK2, PTK2B, PTMA, PTMS, PTN, PTOV1, PTPA, PTPRD, PTPRE, PTPRF, PTPRG, PTPRS, PTPRZ1, PUM3, PXDC1, PXDN, QPRT, QSOX1, R3HDM4, RAB11FIP1, RAB1A, RAB27A, RAB31, RAB32, RAB4A, RAB7A, RAB8A, RACK1, RAD18, RAD21, RAI14, RALY, RANBP1, RANBP2, RARRES2, RASA1, RASSF4, RASSF8, RBFA, RBIS, RBM17, RBM25, RBM3, RBM47, RBM8A, RBP1, RBPJ, RBPMS, RDH5, RELN, RETREG2, REXO2, RFC1, RGL1, RGR, RGS5, RHOA, RIOK1, RIPK1, RLBP1, RMP64, RNASEH2C, RNASET2, RNF187, RNF216, RNPS1, ROBO1, ROCK1, ROCK2, RPL10A, RPL11, RPL13A, RPL18, RPL18A, RPL19, RPL23, RPL23A, RPL26, RPL29, RPL3, RPL31, RPL32, RPL34, RPL35A, RPL36, RPL36A, RPL37, RPL37A, RPL38, RPL39, RPL41, RPL5, RPL6, RPL7A, RPL7L1, RPL8, RPL9, RPLP1, RPLP2, RPN1, RPS10, RPS11, RPS12, RPS14, RPS15, RPS15A, RPS16, RPS19, RPS2, RPS20, RPS21, RPS23, RPS25, RPS26, RPS27, RPS27A, RPS29, RPS3, RPS3A, RPS4X, RPS5, RPS6, RPS7, RPS8, RPS9, RPSA, RRBP1, RRP1B, RSL1D1, RSPO3, RSU1, RTL8C, RUNX1T1, RWDD1, RYBP, S100A11, S100A13, SAE1, SAFB, SAP18, SATB1, SAV1, SBDS, SCAF11, SCAMP3, SCCPDH, SCD, SCFD1, SCG5, SCPEP1, SCRG1, SCRN1, SDC3, SDC4, SDCBP, SDF4, SDHA, SDHD, SEC14L1, SEC16A, SEC31A, SEC61B, SEC63, SEL1L, SELENOP, SELENOW, SEMA6A, SEPTIN4, SEPTIN6, SEPTIN7, SEPTIN9, SERBP1, SERF2, SERPINA1, SERPINE3, SERPINF1, SERPING1, SERPINH1, SET, SETBP1, SETD2, SETD3, SETX, SF1, SF3A3, SF3B2, SF3B3, SFPQ, SFRP2, SFRP5, SFXN5, SH3BGRL3, SHANK2, SHISA5, SHOC2, SIK1, SIPA1L1, SIVA1, SIX3, SKIC3, SKIL, SLC19A1, SLC1A5, SLC20A2, SLC22A17, SLC23A2, SLC25A23, SLC25A39, SLC25A5, SLC25A6, SLC27A5, SLC29A4, SLC2A1, SLC2A12, SLC35G1, SLC39A12, SLC39A7, SLC3A2, SLC40A1, SLC45A2, SLC48A1, SLC4A2, SLC6A20, SLC7A2, SLC7A8, SLIT3, SLK, SLTM, SMAD5, SMAGP, SMARCA1, SMARCA2, SMARCA5, SMARCC1, SMC5, SMC6, SMCHD1, SMIM29, SMOC2, SNCA, SNF8, SNRNP200, SNRNP40, SNRPB2, SNTA1, SNTB1, SNW1, SNX3, SNX7, SNX9, SOBP, SOD3, SON, SORBS2, SORT1, SOSTDC1, SOX11, SOX6, SOX9, SP100, SPAG4, SPAG9, SPATA20, SPATS2, SPATS2L, SPECC1, SPEN, SPINT2, SPOCK1, SPTBN1, SQSTM1, SRP9, SRPX, SRSF10, SRSF3, SSB, SSR1, ST3GAL4, STARD3NL, STARD7, STIM2, STMN1, STRADB, STRIP2, STT3B, STX16, SUCO, SUGT1, SULT1A1, SUMO2, SUN2, SUPT16H, SUPT6H, SYF2, SYNCRIP, SYNE1, SYNE2, SYNGR1, SYNPO, SYT11, SYT17, SYTL2, TAB2, TACC1, TAF10, TAF15, TAFA5, TAGLN2, TAX1BP1, TBC1D1, TBCA, TBL1X, TCEA1, TCEAL1, TCEAL4, TCF12, TCF4, TEAD1, TET1, TF, TFDP1, TGDS, TGFB1I1, TGOLN2, THBS1, THBS2, THOC2, THOC7, THRAP3, TIAM2, TIMP3, TJP2, TK1, TKT, TLCD4, TLE3, TLE5, TLN1, TM4SF1, TMA7, TMBIM6, TMCO1, TMED2, TMED3, TMEFF2, TMEM106C, TMEM132A, TMEM141, TMEM14C, TMEM151A, TMEM176B, TMEM178A, TMEM214, TMEM258, TMEM263, TMEM38A, TMEM43, TMEM45A, TMEM50A, TMEM59, TMEM64, TMEM69, TMEM87A, TMEM98, TNC, TNFRSF1A, TNNC1, TNS1, TOMM7, TOR1AIP2, TPD52L2, TPI1, TPM1, TPM3, TPM4, TPP2, TPR, TRABD, TRAF7, TRAK1, TRIM38, TRIP12, TRPS1, TSC22D1, TSPYL2, TTC3, TTYH1, TUFM, TUSC3, TUT4, TYMP, TYRP1, U2SURP, UACA, UBA1, UBA2, UBA52, UBAP2L, UBB, UBC, UBE2G2, UBE2I, UBE2Q1, UBFD1, UBL5, UBQLN1, UBR2, UBTF, UBXN1, UBXN4, UCHL1, UFD1, UNC119, UNC45A, UQCR10, UQCRB, UQCRH, URI1, USF2, USP1, USP10, USP7, USP9X, UTRN, UXT, VASP, VCP, VEGFB, VEPH1, VEZT, VGLL4, VIRMA, VOPP1, VPS13C, VPS13D, VPS51, VTA1, WAPL, WARS1, WASF1, WASF2, WDR13, WDR3, WDR43, WDR6, WFDC2, WNT2B, WWC1, WWTR1, XPC, XRCC6, XRN2, YBX1, YBX3, YEATS4, YIPF2, YIPF5, YLPM1, YPEL3, YTHDC1, YTHDF3, YWHAE, YWHAH, YWHAQ, ZBTB1, ZBTB20, ZC3H13, ZC3H15, ZC3H7A, ZDHHC24, ZDHHC4, ZEB1, ZEB2, ZFAND5, ZFC3H1, ZFR, ZMIZ1, ZMYM4, ZMYND11, ZNF106, ZNF148, ZNF207, ZNF428, ZNF536, ZNF638, ZNF814, ZNF92, ZNHIT3, ZSWIM6
Column: 41467_2022_31707_MOESM4_ESM.xlsx-Bulk_Comparison_-_AMD_vs_Contro-gene_name
Caption: 3911 differentially expressed (DE) genes (Adjusted P value < 7.69 × 10−6) (Supplementary Data **2**)  Supplementary Data 2

Paper: PMC9325891 (part 1 of 3)
